Paper: PMC4877393
Gene lists read by software from the paper's tables and supplementary files (Rummagene). Names were converted to human gene symbols, whatever the organism studied; row order is not kept.

Column: fphys-07-00180.nxml--Genes
Caption: The hBMMSCs (2 × **1**)  The genes and primer sequences used for quantitative real time PCRGAPDHBAXBCL2P53TNF-αCyclin A2Cyclin E1HSP70
Genes (5): HSPA1A TP53 BCL2 GAPDH BAX
